Paper: PMC12301442
Source: Rummagene, which extracts columns of genes from supplementary tables. Genes are given as human symbols even where the study used another organism, and not in the table's order.

Column: 41598_2025_Article_12292.nxml-Table_2-BM28xGeneration
Genes (6): MSH5, BAG6, C6orf47, PRB3, CLIC1, GPANK1
